Paper: PMC4387713 (part 2 of 4)
Source: Rummagene, which extracts columns of genes from supplementary tables. Genes are given as human symbols even where the study used another organism, and not in the table's order.

Column: supp_gad.255984.114_Table_S5.xlsx-S5E-Down_H3K27me3_DPY30_KD-Unnamed_12
Caption: Supplemental Material
Genes (1964): AATF, ABAT, ABCA1, ABCA12, ABCA3, ABCA4, ABCC4, ABCC8, ABCD2, ABCG8, ABHD1, ABHD17C, ABO, ABTB2, ACADL, ACADSB, ACOT11, ACOXL, ACR, ACTC1, ACTR2, ACTR3B, ACTR3C, ACVR1C, ADAM11, ADAM12, ADAM22, ADAM23, ADAM29, ADAMTS15, ADAMTS5, ADAMTS7, ADCK5, ADCY1, ADCY9, ADGRA1, ADGRB3, ADGRG6, ADGRL2, ADGRL3, ADGRL4, ADISSP, ADORA2B, ADPRH, ADRB1, ADRB3, AFF2, AFF3, AGAP1, AGBL4, AGFG2, AGPAT3, AGPAT4, AGTPBP1, AGTR1, AIFM1, AIFM2, AIFM3, AK5, AK8, AKAP19, AKAP9, AKR1C8, ALDH1L1, ALDH5A1, ALG10, ALG10B, ALK, ALKAL2, AMELX, AMER2, AMIGO1, AMOT, AMPH, AMTN, ANGPT1, ANKH, ANKRD1, ANKRD30BL, ANKRD37, ANKRD44, ANKRD6, ANKRD62, ANP32A, ANP32B, ANP32D, APBA1, APBB1, APC2, APLNR, APLP2, ARF1, ARFGAP3, ARHGAP20, ARHGAP24, ARHGAP29, ARHGAP32, ARHGAP36, ARHGAP39, ARHGAP42, ARHGAP6, ARHGAP9, ARHGEF15, ARHGEF17, ARHGEF19, ARHGEF26, ARHGEF38, ARHGEF7, ARID5B, ARK2C, ARL10, ARL4C, ARMC7, ARMH4, ARNT2, ARPP21, ARX, ASAP2, ASB18, ASCC3, ASCL1, ASIP, ASPNAT, ASXL3, ATL1, ATOH8, ATOSA, ATP12A, ATP13A4, ATP1B2, ATP2A1, ATP7B, ATP8A1, ATRNL1, ATXN1, ATXN7L3B, AUTS2, AVPR1A, AXIN2, B3GALT2, B3GAT1, B3GNT5, B3GNT6, B4GALNT1, BAALC, BACH2, BAHCC1, BAIAP3, BARHL2, BASP1, BBC3, BBS5, BCAR3, BCL2, BCL2L11, BCL6, BCL7A, BCOR, BCORL1, BCR, BDH1, BDNF, BEND7, BEX4, BHLHE41, BHMT, BICC1, BIN1, BMI1, BMP3, BMP6, BMP7, BMP8A, BMPER, BMPR1B, BNIP2, BNIP3, BNIP3L, BOC, BORCS6, BPNT2, BRINP1, BRME1, BRWD3, BSN, BTG2, BUB1, BUD13, C10orf67, C10orf88, C11orf58, C11orf87, C11orf96, C12orf42, C1D, C1QL4, C1orf159, C1orf21, C22orf23, C2CD2L, C3orf70, C3orf80, C6orf118, C6orf141, CACHD1, CACNA1E, CACNB2, CACNB3, CACNB4, CACNG4, CADM1, CADM4, CADPS2, CALCA, CALCR, CALHM6, CAMK1, CAMK1D, CAMK2N1, CAMK2N2, CAMK4, CAMTA2, CANT1, CAPN2, CAPN3, CAPN9, CAPSL, CASP2, CASR, CASZ1, CATSPERQ, CAV3, CBLN2, CBX4, CBX8, CCDC110, CCDC126, CCDC178, CCDC182, CCDC50, CCDC57, CCDC61, CCDC63, CCDC8, CCDC85A, CCDC85C, CCDC92, CCDC93, CCL19, CCND3, CCNG2, CCNH, CD302, CD34, CD47, CD8B, CDH18, CDH2, CDH20, CDH4, CDH6, CDH7, CDH8, CDIN1, CDIP1, CDKN1A, CDKN1B, CDKN1C, CDKN2A, CDO1, CDX2, CDYL, CEBPA, CELF2, CELF4, CELSR1, CELSR2, CEP135, CER1, CFAP184, CFAP70, CH25H, CHAT, CHCHD6, CHD3, CHMP6, CHN2, CHODL, CHPT1, CHRD, CHRM2, CHRNA4, CHRNA7, CHST3, CHST9, CHSY3, CIMAP1A, CITED1, CLASP1, CLCN5, CLDN1, CLDN10, CLDN2, CLEC14A, CLIP4, CLSTN2, CLVS1, CLVS2, CLXN, CMPK2, CNGA3, CNKSR2, CNNM3, CNR1, CNRIP1, CNTFR, CNTLN, CNTN3, CNTN4, CNTNAP4, CNTRL, COBLL1, COCH, COL11A2, COL12A1, COL14A1, COL24A1, COL2A1, COL9A2, COMMD5, COMP, COPS7B, COPS9, COQ2, CORO2B, COTL1, COXFA4L2, CPD, CPE, CPEB2, CPEB3, CPLANE1, CPNE5, CPOX, CPXM2, CRACD, CRAMP1, CRAT, CRB3, CRIP2, CRPPA, CRTC3, CRYBG3, CRYL1, CSAD, CSF1, CSGALNACT1, CSMD1, CSMD2, CSMD3, CSPG5, CT47B1, CTNNA3, CTNND2, CTSL, CWF19L2, CWH43, CXCL16, CXCL6, CXCR4, CYFIP1, CYLC1, CYP26A1, CYP26B1, CYP27C1, CYP2J2, CYP2U1, CYTH1, CYTH2, DAAM1, DAAM2, DAB1, DAB2IP, DACH1, DACH2, DACT1, DACT2, DAPK2, DBNDD2, DCAF12L2, DCAF5, DCC, DCHS1, DCHS2, DCLK1, DCLK2, DCUN1D4, DCUN1D5, DDAH1, DDHD2, DEF6, DEF8, DEFB118, DEFB119, DEFB132, DENND2B, DENND6B, DESI2, DEUP1, DFFB, DGCR6, DGKD, DGKI, DGKK, DGKQ, DHX40, DIO3, DIP2C, DIRAS2, DKK2, DKK3, DLEC1, DLGAP2, DLGAP3, DLK1, DLX1, DLX6, DMRTA2, DNAAF6, DNAH14, DNASE1L2, DOCK10, DOCK11, DOK5, DOK6, DOK7, DPP10, DPYSL2, DPYSL3, DPYSL4, DPYSL5, DRAM1, DRC2, DTNB, DTNBP1, DUSP29, DUSP4, DYNLT5, E2F1, E2F2, EAF2, EBF1, EBF3, EBNA1BP2, ECEL1, ECT2, ECT2L, EDEM3, EDN2, EDNRA, EEA1, EFCC1, EFHD2, EFNA3, EFNB1, EFNB3, EGFL6, EGFR, EGLN1, EGLN3, EGR1, EGR2, EHD3, EIF4G3, EIF5A2, ELAC2, ELAPOR1, ELAPOR2, ELAVL2, ELAVL3, ELF4, ELMO1, ELMOD2, ELOVL4, ELP6, EMB, EMILIN3, EML5, EML6, EMP1, EN1, EN2, ENDOD1, ENDOV, ENOX1, ENPEP, ENTPD3, ENTPD7, ENTREP1, EPB41L1, EPC2, EPG5, EPHA3, EPHA4, EPHA6, EPHA7, EPHB1, EPHB2, EPHB3, EPHB6, EPHX4, EPS8, ERBB4, ERBIN, ERO1A, ERO1B, ESR1, ESRRG, ETHE1, ETV5, EVA1C, EVL, EVX1, EXOC6, EXTL2, F11, F2R, FABP7, FAF1, FAHD1, FAIM2, FAM107B, FAM110B, FAM120B, FAM133B, FAM149A, FAM167A, FAM168B, FAM174B, FAM184A, FAM184B, FAM229A, FAM43A, FAM47C, FAM47E-STBD1, FAM53B, FAM81A, FAM89A, FAS, FAT4, FBLL1, FBLN7, FBN2, FBRS, FBRSL1, FBXL16, FBXL20, FBXO25, FBXO32, FEZ1, FEZ2, FGF12, FGF13, FGF14, FGF16, FGF5, FGF9, FHL1, FHOD3, FIBP, FKBP1A, FLRT2, FLT4, FLVCR2, FMN2, FMR1, FN3K, FNIP2, FOS, FOSB, FOXA1, FOXB1, FOXC1, FOXD1, FOXD4L5, FOXI1, FOXI2, FOXK1, FOXK2, FOXN3, FOXO3, FOXP1, FOXP2, FOXP4, FOXR2, FPR2, FPR3, FREM3, FREY1, FRG1, FRMD3, FRMD4A, FRMPD3, FRZB, FUT8, FUT9, FXYD6-FXYD2, FYTTD1, FZD1, FZD10, FZD2, FZD8, FZD9, GABRA2, GABRA4, GABRG1, GABRG3, GADL1, GALNT10, GALNT13, GALNT15, GALNT16, GALNT17, GALNT18, GALNTL6, GARNL3, GAS1, GATA2, GBX2, GCC1, GCLC, GCM2, GDAP1, GDF10, GDF6, GDNF, GEM, GFOD1, GFRA1, GHR, GHSR, GIMAP5, GIT1, GLDC, GLDN, GLI3, GLI4, GLIPR2, GLIS3, GLRA1, GLRB, GLS2, GLTPD2, GLUD2, GNAS, GNAZ, GNMT, GOLGA6L7, GOLGA8J, GOLGA8K, GOLM1, GPC1, GPC6, GPD1L, GPHN, GPM6A, GPR101, GPR135, GPR137B, GPR137C, GPR149, GPR161, GPR19, GPR39, GPR85, GPR88, GPRASP2, GPRC5B, GPRIN1, GPSM2, GRAMD2A, GRB10, GREB1L, GREM2, GRHL1, GRIA2, GRIA4, GRID1, GRIK1, GRIK2, GRIK4, GRIN2B, GRIN3A, GRK5, GRK7, GRM5, GRM7, GRM8, GSDME, GSTM3, GSX1, GSX2, GTSF1, GUCY1A1, GUCY1A2, GUCY1B1, GYG1, H1-0, H1-7, H2BC11, H3-4, HABP2, HABP4, HACE1, HAND2, HAS1, HBA1, HCFC2, HCN3, HCRTR1, HCRTR2, HDDC3, HECA, HECTD3, HECW2, HEPHL1, HEPN1, HERC3, HES4, HES5, HESX1, HEY1, HFE, HHAT, HHIP, HHLA1, HIC1, HINT1, HLA-F, HLCS, HMGA2, HMGN5, HMX1, HNRNPU, HOMEZ, HOPX, HOXA3, HOXB13, HOXB3, HOXB8, HOXC4, HOXD3, HPCAL1, HPCAL4, HPGD, HPR, HS3ST3A1, HS3ST3B1, HS6ST1, HS6ST2, HS6ST3, HSDL1, HSF2, HSPA12A, HSPA4L, HTR1E, HTRA1, ID4, IDH2, IER5, IER5L, IFI6, IFIH1, IFIT5, IFNL2, IFT54, IFT70A, IGFBP3, IGFBP5, IGFBP7, IGFBPL1, IGFL3, IGLL1, IGSF1, IGSF11, IGSF3, IKZF1, IL12B, IL12RB2, IL13, IL17D, IL17RA, IL1RAP, IL1RAPL1, IL1RAPL2, IL7, IL7R, ILDR2, IMMP2L, IMPG1, IMPG2, INA, INHBB, INPP1, INPP4B, INSC, INSIG2, INSYN2B, INTS10, IQCK, IQSEC1, IQUB, IRAK1BP1, IRF5, IRS2, IRX3, IRX5, ISM2, ISOC1, ITGA2B, ITGA4, ITGB8, ITK, ITM2A, ITPKB, ITPRID1, ITSN2, JAM2, JAM3, JUN, JUNB, KALRN, KAT2B, KAT5, KAZN, KBTBD11, KCNA3, KCNA4, KCNA5, KCNA6, KCNAB1, KCNAB3, KCND2, KCNG3, KCNH7, KCNH8, KCNIP4, KCNJ12, KCNJ4, KCNK10, KCNK17, KCNK2, KCNK3, KCNN2, KCNN3, KCNQ1, KCNV1, KCTD1, KCTD12, KCTD16, KDM2B, KDM4B, KDM4C, KEAP1, KHDRBS2, KIAA1328, KIAA1549, KIAA1755, KIF13A, KIF13B, KIF26A, KIF26B, KIF5C, KIFAP3, KIRREL2, KIRREL3, KIT, KL, KLF4, KLF8, KLHL1, KLHL2, KLHL20, KLHL22, KLHL29, KLHL38, KMT5A, KRI1, KRT7, KRTAP21-1, KY, LAD1, LAMA1, LAMA4, LANCL3, LAPTM5, LBH, LBR, LBX1, LBX2, LCORL, LDLRAD3, LDLRAD4, LETM1, LETM2, LFNG, LGI2, LGR5, LGSN, LHFPL6, LHX3, LHX6, LIFR, LIMA1, LIMS2, LIN54, LMAN1, LMBRD1, LMNTD1, LMO1, LMO2, LMO3, LMOD3, LNPEP, LOC728392, LONRF2, LONRF3, LOX, LOXL3, LPA, LPGAT1, LPL, LRATD1, LRFN2, LRFN5, LRIG3, LRMDA, LRP12, LRP1B, LRP2, LRP3, LRP4, LRP5, LRRC1, LRRC18, LRRC20, LRRC37B, LRRC3B, LRRC4, LRRC4C, LRRC7, LRRC73, LRRC75A, LRRC8C, LRRK1, LRRK2, LRRN1, LRRTM1, LSM11, LUZP2, LY6G5C, LYPD1, LZTFL1, MAB21L2, MACF1, MACROD2, MACROH2A2, MAEL, MAF, MAFA, MAGEB16, MAGEE1, MAGEE2, MAGI2, MAGI3, MAL2, MAML3, MAMLD1, MAN1A1, MAN2A2, MANF, MAOB, MAP2, MAP3K13, MAP3K6, MAP6, MAP7D1, MAP9, MAPK11, MAPK13, MAPK4, MAPK8, MAPK8IP2, MAPRE2, MARCHF1, MARCHF6, MARCKS, MAST4, MATCAP2, MBNL1, MBNL2, MCC, MCF2L, MCHR2, MDFIC, MDGA1, MDGA2, ME3, MEGF10, MEGF8, MEGF9, MEIG1, MEIS1, MEIS2, MEPCE, MEST, METRN, METRNL, METTL24, MEX3B, MEX3D, MFHAS1, MFSD1, MFSD2A, MGAT4A, MIA3, MIDEAS, MIEF1, MIER3, MIMS2, MINAR1, MINDY3, MITF, MLF1, MLLT3, MLLT6, MMEL1, MMP11, MMP16, MNX1, MON2, MORC4, MOSMO, MOV10, MOXD1, MPPED2, MRAP2, MRFAP1L1, MSI2, MSX2, MTAP, MTCL3, MTSS1, MTURN, MUC15, MXD1, MXI1, MYCBP2, MYL7, MYO16, MYO5A, MYPOP, NALF1, NALF2, NARS2, NAV2, NCALD, NCAM1, NCAM2, NCOA1, NCR3LG1, NDFIP1, NDNF, NECAB1, NECTIN1, NEFM, NEGR1, NEIL2, NEK3, NELL2, NETO1, NETO2, NEUROG1, NEUROG2, NEXMIF, NFIA, NFKB2, NFKBIB, NHS, NICOL1, NIM1K, NIN, NIPSNAP2, NIPSNAP3B, NKAIN2, NKAIN3, NKAP, NKD1, NKD2, NKX3-2, NKX6-1, NLGN1, NLGN4X, NLRP14, NMNAT3, NMU, NNMT, NOC3L, NOG, NOL3, NOL4, NOP14, NOTCH2, NOTCH4, NOVA1, NPAS3, NPC1, NPDC1, NPHS2, NPIPA8, NPL, NPPC, NPR3, NR2F2, NR4A2, NR4A3, NRARP, NRCAM, NRG3, NRGN, NRK, NRN1, NRP1, NRSN1, NRXN1, NRXN2, NSG1, NT5C1B, NTAQ1, NTMT1, NTN1, NTN4, NTRK2, NUDT19, NUPR2, OAF, OCA2, ODF2, OLFM3, OLFM4, OLFML2B, ONECUT1, ONECUT3, OPCML, OPRK1, OR11H1, OR2L2, OR2M2, OR2M3, OR2M5, OR2S2, OR4C12, OR4C13, OR4C15, OR4C16, OR4C46, OR5AN1, OR5D13, OSBP2, OSBPL3, OTOL1, OTOR, OTUB1, OTUD1, OVCH2, OXTR, P3H4, PABPC3, PACS2, PAG1, PAGE3, PAK3, PALM2AKAP2, PANX2, PAOX, PAPPA, PAQR8, PAQR9, PARD3B, PARD6A, PARD6G, PARM1, PARP16, PARP4, PAX1, PAX3, PAX5, PAX6, PAX8, PBDC1, PCCB, PCDH11X, PCDH17, PCDH19, PCDH7, PCDH8, PCDHAC1, PCDHB12, PCDHB14, PCDHB7, PCDHGC4, PCGF5, PCSK1N, PDCD1, PDE10A, PDE1C, PDE3A, PDE3B, PDE4B, PDE4DIP, PDE8B, PDGFC, PDK4, PDLIM3, PDLIM7, PDZRN3, PDZRN4, PELI2, PFKFB3, PGM2, PHC2, PHF13, PHF20, PHLDA3, PHLDB1, PHTF2, PHYHIPL, PIEZO1, PIGA, PIGZ, PIK3CG, PINX1, PIP5K1B, PITPNM1, PKHD1L1, PKIA, PKIB, PKM, PKNOX2, PLA2G15, PLAGL1, PLBD1, PLCB1, PLCD1, PLCE1, PLCL1, PLCXD3, PLEKHA7, PLEKHF2, PLEKHG1, PLEKHG5, PLEKHH3, PLEKHM1, PLIN4, PLK2, PLK3, PLPPR1, PLPPR4, PLXNA2, PLXNC1, PM20D2, PNPLA1, PODN, PODXL, PODXL2, POF1B, POGLUT2, POLR2J2, POMK, POTEA, POTEC, POTED, POTEG, POTEH, POU3F2, POU3F3, POU3F4, PPFIA2, PPFIA3, PPIAL4D, PPIF, PPIH, PPM1E, PPM1L, PPP1R14C, PPP1R17, PPP1R1C, PPP1R3D, PPP1R3G, PPP1R9B, PPP2R5B, PPP2R5C, PPP3CC, PPP4R3A, PPY, PRDM1, PRDM16, PRDM2, PRDM8, PRELID3A, PRICKLE1, PRICKLE4, PRKAR2B, PRKCE, PRKCH, PRKD1, PRKG1, PRKG2, PRMT8, PROM1, PROS1, PRPF18, PRPS2, PRPSAP1, PRR16, PRR23E, PRR5L, PRRX1, PRSS23, PRTG, PSD, PSMB3, PSMB7, PSMD1, PSTPIP2, PTBP2, PTCH1, PTCHD4, PTGR3, PTGS2, PTP4A1, PTPDC1, PTPN11, PTPN18, PTPRE, PTPRM, PTPRR, PTTG1IP, PTX3, PXDC1, PXMP2, PYCR1, PYGO1, RAB11FIP3, RAB40B, RAB40C, RAB6B, RAB9B, RABL6, RAD51AP1, RAD9B, RADX, RAI1, RAI2, RALYL, RAMP1, RAMP3, RANBP17, RAPGEF2, RARA, RARB, RARRES1, RASA2, RASGEF1A, RASGRP1, RASL10B, RASSF2, RASSF4, RBKS, RBM24, RBMXL3, RBP4, RCAN1, REEP1, REG3A, REM2, RETREG1, RFC1, RFC3, RFTN1, RFX2, RFX4, RFX8, RGL1, RGMA, RGMB, RGS10, RGS11, RGS12, RGS17, RGS20, RGS7BP, RHOB, RHOBTB3, RHOC, RHOU, RHPN2, RIMBP3, RIN2, RIN3, RING1, RIPOR2, RLF, RLIM, RMI1, RNASEH2A, RND1, RND3, RNF130, RNF150, RNF152, RNF157, RNF166, RNF175, RNF180, RNF182, RNF2, RNFT1, RNGTT, RNPEPL1, ROBO1, ROBO2, ROCK1, ROPN1, RPA4, RPE, RPF1, RPS15A, RPS29, RPS6KA2, RPTOR, RRAGB, RRAGD, RSPH4A, RTL9, RTN1, RTN4RL2, RUNDC3B, RYR3, S1PR1, SACK1B, SAMD11, SAMD12, SAMD5, SAMD9, SAMD9L, SATB1, SCAND3, SCAPER, SCD5, SCFD2, SCG2, SCIN, SCMH1, SCML1, SCOC, SCP2, SCRT1, SCUBE1, SCUBE3, SDK2, SEC14L5, SEC22B, SEC31B, SEC61G, SEL1L3, SELENOM, SELENOO, SEMA3D, SEMA4F, SEMA5A, SEMA5B, SEMA6D, SEPTIN14, SEPTIN3, SEPTIN8, SERBP1, SERHL2, SERINC2, SERP2, SERTM1, SETBP1, SEZ6, SFMBT2, SFRP4, SFXN1, SGCD, SGCZ, SGIP1, SGMS1, SGMS2, SGPP2, SH2D4A, SH3BGRL, SH3BGRL2, SH3BP4, SH3GL2, SH3RF1, SH3RF3, SHANK3, SHB, SHC4, SHF, SHISA7, SHISAL2A, SHOX2, SIK1, SIK2, SIM1, SKIDA1, SKOR1, SLAIN1, SLC10A4, SLC10A7, SLC12A2, SLC12A5, SLC15A1, SLC16A14, SLC16A7, SLC16A9, SLC1A2, SLC1A4, SLC22A1, SLC22A31, SLC22A7, SLC25A27, SLC25A36, SLC25A4, SLC25A42, SLC25A53, SLC28A2, SLC29A4, SLC2A13, SLC30A10, SLC30A4, SLC35F1, SLC35G1, SLC36A2, SLC38A4, SLC38A6, SLC40A1, SLC43A2, SLC44A5, SLC49A4, SLC4A4, SLC5A2, SLC66A2, SLC6A15, SLC7A4, SLC8A1, SLC8A3, SLC9B2, SLCO5A1, SLIT1, SLIT2, SLITRK1, SLITRK2, SLITRK3, SLITRK4, SLITRK5, SMAD3, SMAD6, SMAD9, SMARCA1, SMARCA2, SMARCD3, SMIM20, SMIM21, SMIM3, SMIM30, SMO, SMOC1, SMUG1, SMYD2, SNAI1, SNAI2, SNAP91, SNCA, SNCAIP, SNTA1, SNTG1, SNX16, SNX29, SNX31, SNX33, SOBP, SOCS7, SOD3, SORCS1, SORT1, SOX1, SOX11, SOX18, SOX21, SOX4, SOX5, SOX6, SOX8, SOX9, SP100, SP9, SPACA7, SPANXN1, SPART, SPATA18, SPATA20, SPATA31A6, SPATA31H1, SPEF1, SPEF2, SPHK1, SPIN1, SPIN3, SPIN4, SPINK7, SPIRE1, SPMAP2L, SPMIP2, SPMIP6, SPMIP8, SPNS2, SPOCK3, SPRED2, SPRN, SPRYD7, SRD5A2, SRSF12, SRSF8, SS18, SSBP4, SSC5D, SSPN, SSTR1, SSTR4, ST18, ST3GAL5, ST3GAL6, ST6GAL2, ST6GALNAC5, ST8SIA1, ST8SIA4, ST8SIA5, STARD13, STARD9, STAT1, STH, STK11, STMND1, STON2, STOX1, STS, STXBP6, SVEP1, SVIP, SYBU, SYCE2, SYNE2, SYNM, SYNPR, SYT1, SYT10, SYT11, SYTL4, TACC1, TADA1, TAFA2, TAFA4, TAFA5, TAGLN3, TAL2, TANGO2, TAOK2, TASOR, TBC1D1, TBC1D12, TBC1D30, TBC1D8B, TBC1D9, TBCD, TBCEL, TBX10, TBX15, TBX18, TBX2, TBXAS1, TCEAL4, TCF7L2, TCL1A, TDRD10, TDRD5, TEKT5, TENT5A, TERF2IP, TET2, TEX2, TFAP2B, TFAP2C, TFAP2D, TFG, TGFBR3, THAP12, THBS2, TIGD3, TJP1, TLE4, TLL1, TLNRD1, TLX3, TMC2, TMEFF2, TMEM109, TMEM117, TMEM128, TMEM132C, TMEM151B, TMEM170B, TMEM174, TMEM175, TMEM178A, TMEM178B, TMEM181, TMEM185B, TMEM196, TMEM198, TMEM247, TMEM252, TMEM26, TMEM260, TMEM33, TMEM38B, TMEM45B, TMEM53, TMEM62, TMEM63B, TMEM88, TMIE, TMOD2, TMTC2, TMTC4, TNFRSF18, TNFRSF19, TNFSF8, TNNI3K, TNP1, TNR, TNRC18, TNS3, TOB1, TOM1L2, TOX3, TP53BP1, TP53INP1, TP63, TPO, TPPP, TPPP3, TPRG1L, TPSD1, TPTE, TPTE2, TRABD2A, TRAF3, TRAM1L1, TRANK1, TRAPPC3, TRAPPC9, TRH, TRHDE, TRIL, TRIM2, TRIM25, TRIM28, TRIM29, TRIM36, TRIM49B, TRIM59, TRIM67, TRIM9, TRO, TRPA1, TRPC3, TRPC6, TSHR, TSLIG3C, TSPAN11, TSPAN13, TSPAN33, TSPAN5, TSPAN7, TTC13, TTC29, TTC3, TTC34, TTC39C, TTC7B, TTC8, TTLL11, TTLL2, TTLL3, TTLL7, TTPA, TTYH1, TUB, TUBA3C, TUBA3E, TUBA8, TUBB1, TUBB2B, TUBE1, TUT7, TWSG1, TXNRD3, TYW2, UBE3A, UBE4A, UBQLN2, UCP1, UGT3A1, ULBP3, ULK2, ULK4, UNC5C, UNC80, UNCX, URGCP, USH1C, USP14, USP17L17, USP18, USP29, UTRN, VAMP3, VANGL1, VASH1, VCX, VEGFC, VOPP1, VPS37B, VSIG4, VSTM2A, VTN, VWA3B, VWA5A, VWC2L, WDR19, WDR72, WDR73, WDR91, WHRN, WIPF1, WLS, WNT11, WNT16, WNT2, WNT3, WNT3A, WNT5A, WNT7A, WNT7B, WSCD1, XKR9, XPNPEP1, XYLB, XYLT1, YAF2, YES1, YPEL1, YPEL2, ZBED4, ZBTB10, ZBTB14, ZBTB16, ZC3H12C, ZCCHC12, ZCCHC2, ZEB1, ZFAND3, ZFHX3, ZFHX4, ZFPM1, ZFPM2, ZFTA, ZFYVE27, ZHX1, ZHX2, ZIC4, ZMYND10, ZMYND11, ZNF138, ZNF14, ZNF222, ZNF227, ZNF250, ZNF254, ZNF273, ZNF276, ZNF284, ZNF287, ZNF311, ZNF318, ZNF32, ZNF322, ZNF324, ZNF324B, ZNF334, ZNF343, ZNF385B, ZNF423, ZNF430, ZNF443, ZNF451, ZNF467, ZNF480, ZNF512B, ZNF518B, ZNF521, ZNF536, ZNF540, ZNF562, ZNF593, ZNF624, ZNF626, ZNF641, ZNF644, ZNF675, ZNF7, ZNF703, ZNF704, ZNF709, ZNF710, ZNF716, ZNF717, ZNF726, ZNF730, ZNF746, ZNF75D, ZNF777, ZNF778, ZNF783, ZNF799, ZNF800, ZNF804A, ZNF823, ZNF85, ZNF862, ZNF91, ZNG1E, ZNRF1, ZNRF4, ZPLD1, ZSWIM5, ZSWIM6, ZXDA, ZXDB

Column: supp_gad.255984.114_Table_S5.xlsx-S5F-Up_H3K27me3_DPY30_KD-Unnamed_12
Caption: Supplemental Material
Genes (1461): AACS, AADACL3, AADAT, AAR2, AARSD1, ABCB4, ABCC3, ABCG2, ABHD4, ABT1, ACACA, ACADS, ACAN, ACE, ACHE, ACKR1, ACOT6, ACSM2A, ACSM2B, ACSM5, ACTL8, ACTL9, ACTR3C, ACVR1, ADAM33, ADAM8, ADAMTS13, ADAMTS19, ADCK5, ADCY5, ADCY8, ADGRA2, ADGRB1, ADGRB2, ADGRD1, ADGRE2, ADGRL2, ADHFE1, ADIPOQ, ADRA1A, ADRA2C, AFAP1L1, AFF1, AFP, AGAP3, AGPAT2, AHNAK2, AIFM3, AJAP1, AK4, AKAP5, AKAP7, AKT1, ALOX15B, ALPL, ALX4, AMPD3, ANGPTL6, ANKRD18B, ANKRD24, ANKRD30A, ANKRD33B, ANKS4B, ANO1, ANO8, ANOS1, ANXA2, ANXA2R, ANXA3, AOX1, APBB1IP, APOB, APOBEC1, APOBEC3H, APOE, ARF6, ARHGAP10, ARHGAP22, ARHGAP23, ARHGAP27, ARHGAP29, ARHGAP45, ARHGAP8, ARHGAP9, ARHGEF1, ARHGEF16, ARHGEF25, ARHGEF3, ARL5C, ARMC7, ARPC1B, ARPP21, ARRDC2, ARSI, ARSJ, ASIC2, ASIC4, ASPG, ASS1, ASTN2, ATCAY, ATG101, ATP1A3, ATP1B4, ATP2A3, ATP2B2, ATP6V1B2, ATP6V1C2, B3GALNT1, B3GNT3, B3GNT7, B4GALNT3, BAGE, BAHD1, BAIAP2L1, BAIAP3, BAMBI, BARX1, BCAM, BCL11A, BCL11B, BCL3, BCOR, BDNF, BEGAIN, BEND6, BFSP1, BHLHE40, BICDL1, BICRA, BLACAT1, BMP7, BMS1, BNC2, BNIP3, BOD1L2, BOK, BORA, BRD2, BRINP1, BSND, BTLA, BTN3A2, BUD13, C12orf42, C13orf42, C14orf180, C16orf82, C18orf21, C18orf63, C1QB, C1QL1, C1QL2, C1QL3, C1QTNF8, C1orf94, C3, C4orf51, C6orf132, C7orf33, C8orf88, CA10, CA12, CA4, CABLES1, CACHD1, CACNA1A, CACNA1I, CACNA2D1, CACNG2, CACNG3, CACNG7, CADPS, CALB1, CALML6, CALN1, CAMSAP3, CAMTA1, CAPG, CAPN1, CAPN12, CARD11, CARMIL2, CASZ1, CATSPERD, CAV1, CAVIN1, CBFA2T3, CBLC, CBLN1, CBLN2, CBLN4, CBR3, CC2D2B, CCBE1, CCDC124, CCDC33, CCDC39, CCDC60, CCL1, CCL26, CCM2L, CCN2, CCNE1, CCR2, CCT8L2, CCZ1B, CD3E, CD40, CD9, CDA, CDC20, CDC42BPG, CDC42EP1, CDC42EP5, CDCA2, CDCA7L, CDH1, CDH11, CDH13, CDH22, CDH3, CDH5, CDHR2, CDK18, CDYL, CDYL2, CEACAM8, CELF4, CELF5, CERKL, CERS4, CES1, CES5A, CETP, CFAP161, CFAP20DC, CFAP263, CFAP418, CFAP69, CFAP77, CGN, CHD5, CHD6, CHD9, CHDH, CHL1, CHP2, CHRM1, CHRNB1, CHRNB4, CHST1, CHST2, CHST4, CHST7, CHST8, CIITA, CIMIP4, CIROZ, CITED4, CLDN7, CLDN9, CLEC17A, CLMB, CLMP, CLPSL2, CMTM4, CNIH3, CNN1, CNOT3, CNTNAP2, COL16A1, COL18A1, COL20A1, COL21A1, COL22A1, COL25A1, COL9A3, COMTD1, COPS9, CORIN, CORO2A, COX8C, CPB2, CPEB1, CPLX3, CPNE6, CPNE7, CPNE9, CPO, CPZ, CRB2, CRCT1, CREB3L1, CRIPTO, CRNN, CRTAC1, CRX, CRYBB1, CRYBG2, CSF2RA, CSF3R, CSHL1, CSMD2, CSMD3, CSNK2A1, CSRNP1, CSRP3, CT47B1, CT83, CTNNB1, CTPS1, CTSF, CTTNBP2NL, CUX1, CUX2, CWH43, CXCL12, CXCL14, CXCL17, CXCR4, CYLD, CYP2B6, CYP2F1, CYP2S1, CYP4A22, CYP4F22, CYP4X1, CYP4Z1, CYRIB, CYS1, CYTH4, DAB2IP, DACT1, DAGLA, DAPK1, DBP, DBX1, DBX2, DCDC1, DDX25, DEFB115, DENND1A, DENND3, DGKG, DHRS3, DHRS4, DHRS7B, DIPK1A, DIRAS1, DISP3, DLC1, DLGAP1, DLL3, DLX2, DMD, DMKN, DMRT1, DMRT2, DNAH11, DNMT3B, DPP6, DPP9, DRD1, DRD5, DSC3, DSG2, DSP, DTNA, DTX1, DUSP10, DUSP12, DUSP2, DUSP5, DUX4, DYNLRB2, DYSF, EBF2, EDN1, EEF2K, EEF2KMT, EFEMP1, EGFL7, EGFLAM, EHBP1L1, EHD2, EIF1, EIF3D, ENGASE, ENPP1, ENTREP1, ENTREP2, EOMES, EPAS1, EPB41, EPB41L3, EPB41L4B, EPCAM, EPHA3, EPHA8, EPHB3, EPOR, EPPK1, EPS8L1, EPS8L2, ERBB3, ERC1, ERCC1, ERICH1, ERN2, ETS1, ETV1, ETV4, EXOC6B, EYA3, F11R, F2RL1, F2RL3, FADD, FAM124A, FAM135B, FAM163B, FAM171A1, FAM174B, FAM181A, FAM204A, FAM20A, FAM20C, FAM216B, FAM222A, FAM32A, FAM47C, FAM53A, FAM78B, FANK1, FAR2, FBLIM1, FBN3, FBXL14, FBXL17, FBXO21, FBXO27, FBXW4, FCER2, FCGR3A, FCGR3B, FCN1, FCRL5, FCRL6, FERMT1, FEZF2, FFAR1, FGD4, FGF14, FGF19, FGF21, FGF3, FGF8, FGFR3, FGFR4, FHDC1, FHIP1A, FIBCD1, FICD, FIMP1, FLRT3, FLT1, FLT3LG, FLT4, FMN1, FNDC1, FNDC3A, FOXA2, FOXA3, FOXB2, FOXD2, FOXD4L1, FOXE1, FOXI2, FOXI3, FOXJ2, FOXJ3, FOXL1, FOXN3, FOXO1, FRAT2, FRMD5, FRMPD4, FUT2, FXYD5, FZD5, GAB3, GABRA5, GAD1, GAL, GAL3ST1, GALK1, GALNT17, GALNT6, GAS2L2, GAS7, GASK1A, GATA3, GATA4, GCHFR, GCNT1, GFI1B, GFPT2, GFRA2, GGA1, GGTA1, GHITM, GIMAP2, GIMAP4, GJB4, GJB5, GLTP, GML, GMPR, GNA12, GNAS, GNG13, GNLY, GOLGA6D, GP2, GPC3, GPIHBP1, GPR139, GPR26, GPR32, GPR4, GPRC5C, GPT2, GRAMD2A, GRAMD2B, GRAMD4, GRB14, GRB7, GRIA3, GRID2, GRIK3, GRIK5, GRK5, GRM4, GRP, GRTP1, GSC, GSDMA, GSDMD, GSE1, GSG1L, GSX1, GUCY2C, GULP1, GXYLT2, GZMB, H2AJ, H6PD, HACD2, HAGHL, HAND1, HAPLN4, HAS3, HCK, HCST, HDDC2, HELT, HES1, HEY1, HEY2, HHATL, HHLA1, HIGD2B, HINT1, HIP1, HLA-DPA1, HLA-DQB2, HLA-E, HLA-G, HMGB1, HMOX1, HMX1, HNRNPA3, HNRNPD, HOXB1, HRH2, HS3ST2, HS3ST4, HS3ST5, HSD17B1, HSD17B12, HSD17B3, HSP90AA1, HSPB1, HSPB7, HTATIP2, HTR1A, HTR1B, HTR2C, HTR5A, HTR6, HTR7, HTRA3, ICAM1, IER2, IER3, IFFO2, IFI30, IFI6, IFITM1, IFITM10, IFNGR1, IFNLR1, IFT27, IGFBP3, IGFBP6, IGIP, IGSF21, IGSF23, IL17C, IL17RD, IL22RA1, IL34, IL36B, IL4R, IL6R, IMPA2, INKA2, INPP5D, INSL3, INSM1, INTS12, IQCF6, IQSEC1, IRF1, IRGM, IRS4, ITGA3, ITGA7, ITGA9, ITGAM, ITGAX, ITGB2, ITGB5, ITPR3, IVL, IZUMO1, JADE2, JAG2, JAKMIP1, JCAD, JPH1, JPH3, JUP, KANK1, KCNA3, KCNC3, KCND3, KCNF1, KCNG1, KCNH1, KCNH6, KCNIP1, KCNIP4, KCNJ3, KCNJ6, KCNK1, KCNK18, KCNK9, KCNMA1, KCNMB4, KCNN2, KCNQ4, KCP, KCTD12, KCTD14, KCTD15, KDELR2, KDM4A, KIAA0040, KIAA1217, KIAA2013, KIF26A, KLC3, KLF4, KLHDC4, KLHDC7A, KLHL25, KLHL4, KLK1, KLK12, KLK2, KLK4, KLK8, KMT2C, KRABD3, KREMEN2, KRT13, KRT14, KRT18, KRT19, KRT20, KRT38, KRT73, KRT8, KRT85, KRTAP10-12, KRTAP29-1, KRTAP4-2, KRTDAP, KSR2, L1TD1, L3MBTL1, LAMA5, LARGE1, LARGE2, LCE1E, LCOR, LCP1, LDB2, LDLRAD1, LEFTY1, LELP1, LEUTX, LGR4, LHFPL4, LHX1, LHX4, LHX5, LILRA4, LILRB2, LIN28A, LLGL2, LMAN1, LMNB1, LMOD1, LMTK3, LMX1B, LOXHD1, LOXL2, LPIN3, LRAT, LRATD2, LRPPRC, LRRC2, LRRC59, LRRC71, LRRC8E, LRTM2, LSR, LTC4S, LY6H, LYL1, LYN, LYRM9, LYZ, LZTS1, MAF, MAFA, MAGEB17, MAMDC2, MAP2, MAPRE3, MARCHF11, MAS1, MAST2, MAST3, MATK, MATN3, MB21D2, MBIP, MC3R, MCC, MCEMP1, MCHR1, MCM5, MCOLN3, MCTP1, MCTP2, MEGF6, MFAP3L, MFNG, MGAT5B, MICALL2, MICB, MICOS10, MINDY3, MIXL1, MMP14, MMP15, MMP17, MMP25, MN1, MPHOSPH6, MPPED1, MRGPRF, MRGPRX1, MRM1, MROH5, MRPL11, MRPS23, MRPS28, MRS2, MTMR14, MTMR9, MTUS2, MUC12, MUC16, MUC20, MUC4, MUC5B, MVB12B, MYBL1, MYBL2, MYBPC2, MYC, MYCL, MYO1A, MYO1D, MYO1F, MYOF, MYORG, MYOZ3, N4BP1, N4BP3, NAGK, NAGS, NANOG, NAV1, NCF4, NCR1, NEK6, NES, NEURL1B, NEUROD4, NFAM1, NFATC2, NFE2, NFE2L3, NFIA, NFIC, NHSL3, NID1, NIPAL2, NKAIN1, NKX1-2, NKX2-3, NKX6-1, NKX6-2, NLRP12, NLRP2, NLRP7, NMRK2, NOC4L, NODAL, NOL4L, NOP53, NOS1, NOS2, NPIPA8, NPR1, NPR2, NPS, NPTX2, NPTXR, NPY, NR5A2, NR6A1, NRDC, NRG2, NRN1, NRP1, NRXN3, NT5M, NTF3, NTM, NTRK3, NVL, NXF2B, NXNL2, NXPE2, OAS1, OAS2, OCLN, OCM2, ODF4, OLFM2, OLIG2, ONECUT3, OPCML, OR11H12, OR13J1, OR1D4, OR1D5, OR1F1, OR2V1, OR4A5, OR4E2, OR5B21, OR6S1, OR9I1, ORC5, OSBP2, OSCAR, OTOP1, OTOR, OTUB1, OTX2, P2RX5, P3H2, PACSIN3, PADI6, PAK4, PALD1, PAPSS2, PAWR, PAX1, PAX2, PAX7, PCDH1, PCDH11X, PCDH9, PCK2, PCSK2, PCTP, PDE4A, PDGFA, PDLIM1, PDYN, PDZD2, PDZD7, PEAK3, PEAR1, PEBP4, PEPD, PERP, PEX14, PEX5L, PGBD5, PGLYRP2, PGLYRP3, PGLYRP4, PGPEP1L, PHACTR1, PHB1, PHLDA2, PHLDA3, PHOSPHO1, PID1, PIEZO1, PIK3R4, PITX2, PIWIL4, PKP2, PLAU, PLAUR, PLCH2, PLCXD1, PLD5, PLEC, PLEKHF1, PLEKHG3, PLEKHM3, PLPP2, PLPPR1, PLS3, PLXDC2, PLXNA2, PLXND1, PMAIP1, PNPT1, POC5, PODNL1, PODXL, POM121L2, POP7, POPDC3, POU2F2, POU2F3, POU3F1, POU5F1, PPFIA1, PPL, PPM1A, PPM1H, PPP1R13L, PPP1R1B, PPP1R1C, PPP2R2C, PPP2R3B, PRAMEF12, PRAMEF20, PRDM1, PRDM14, PRDM2, PRELID2, PRELP, PREP, PRKAB1, PRKAG3, PRKCA, PRKCB, PRKCD, PRKCZ, PRLHR, PRNP, PROCR, PRODH, PROSER2, PRR15, PRR3, PRRG4, PRRX2, PRSS16, PRSS27, PRSS33, PSCA, PSG5, PSG8, PSMB7, PTCHD1, PTGDS, PTGER4, PTGES, PTHLH, PTP4A3, PTPN5, PTPRG, PTPRS, PTPRT, PTPRU, R3HCC1L, RAB11FIP1, RAB11FIP5, RAB20, RAB26, RAB3B, RALGAPA2, RAP1GAP, RAP1GAP2, RAPGEF1, RAPGEF3, RARG, RASAL1, RASD2, RASGEF1B, RASIP1, RASL12, RBFOX1, RBFOX3, RBM17, RBM19, RBM20, RBM47, RBMXL2, RBP1, RBP7, RCAN3, RDH8, RELB, RELN, REPS2, RET, REX1BD, RGL3, RGS12, RGS7, RHBDF2, RHBG, RHOB, RHOD, RHOF, RHOV, RHPN1, RIMS2, RIMS4, RNASE12, RNF125, RNF220, RNF223, RNGTT, ROCK1, RPL17, RPL19, RPTN, RPUSD4, RRAS2, RRBP1, RREB1, RSPO4, RSU1, RTBDN, RTKN, RTP1, RUNX1, RUNX1T1, RUNX3, RXFP3, RYBP, RYR2, S100A10, S100A11, S100A7, S1PR5, SACK1D, SACK1G, SACK1H, SAG, SALL1, SALL3, SAMD14, SAMD5, SATB2, SAYSD1, SBF2, SBK3, SCARF1, SCGB3A2, SCN2B, SCN4A, SCN5A, SCN8A, SCRT2, SCUBE1, SEC14L4, SELENOV, SEMA4A, SEMA4D, SEMA6B, SEPHS1, SEPTIN9, SERINC5, SERPINB9, SERPINE2, SERPINI1, SERTM2, SEZ6L, SEZ6L2, SFRP2, SFSWAP, SGO1, SGPP1, SH2B3, SH2D3C, SH2D5, SH3GL2, SHB, SHISA3, SHISA9, SHISAL2B, SHOX, SHROOM2, SIK1, SIM1, SIN3B, SIX4, SKAP1, SKAP2, SKOR2, SLC12A5, SLC16A11, SLC16A3, SLC16A5, SLC16A7, SLC1A1, SLC22A24, SLC22A25, SLC22A3, SLC24A3, SLC25A10, SLC25A39, SLC25A48, SLC27A3, SLC32A1, SLC35B1, SLC35F2, SLC35F4, SLC38A5, SLC43A1, SLC44A1, SLC46A3, SLC52A3, SLC5A1, SLC5A11, SLC5A5, SLC60A2, SLC6A1, SLC6A12, SLC6A18, SLC6A3, SLC6A5, SLC7A14, SLC7A5, SLC7A8, SLC8A2, SLC9A5, SLCO4C1, SLF2, SLFN11, SLFN5, SMAD2, SMAGP, SMARCE1, SMIM21, SMIM24, SMIM9, SMPDL3B, SMYD2, SNAI1, SNAI3, SNED1, SNRNP48, SNX16, SNX19, SNX32, SOCS1, SOCS2, SOCS3, SOD2, SORBS3, SP4, SP6, SPACA3, SPAG1, SPANXN5, SPATS1, SPDL1, SPIB, SPINT1, SPINT2, SPINT4, SPOCK1, SPON1, SPP1, SPPL2C, SPRY3, SPTBN4, SPTBN5, SQOR, SRRM3, SRRM4, SRSF6, SSH3, SSTR1, SSTR5, SSX3, ST3GAL1, ST6GALNAC2, ST8SIA6, STAMBPL1, STAP2, STARD8, STC2, STEAP3, STK10, STK16, STK26, STK32B, STK35, STMN1, STMN2, STMN4, STOX2, STX1A, STX3, SUDS3, SULT1C4, SULT2A1, SULT4A1, SUPT7L, SUSD2, SV2B, SV2C, SYNGR2, SYT6, SYT9, SYTL1, TAF1L, TAF4B, TANGO6, TAP2, TAPBP, TAS1R2, TBC1D21, TBCC, TBL1X, TBX21, TBX22, TBX3, TBX5, TBXA2R, TCEAL6, TCERG1L, TCF15, TCF7, TEAD4, TENT5B, TENT5C, TERT, TESK2, TEX15, TFAP2C, TGFB1, THBS1, THEMIS2, THSD7B, THY1, TINAGL1, TJP3, TLE2, TLE3, TLE5, TLE6, TLR5, TMC6, TMCO4, TMED10, TMEM114, TMEM132B, TMEM132D, TMEM135, TMEM143, TMEM154, TMEM161B, TMEM174, TMEM200A, TMEM200B, TMEM215, TMEM221, TMEM233, TMEM250, TMEM260, TMEM263, TMEM266, TMEM41B, TMEM92, TNFAIP2, TNFAIP8, TNFRSF8, TNFSF12, TNK2, TNNT1, TNRC6B, TNS4, TP53I11, TP63, TPM1, TPSD1, TPST1, TPTE, TRABD2B, TRAF5, TREH, TRIM14, TRIM4, TRIM47, TRIM71, TRIM72, TRIP10, TRNP1, TRPC7, TRPM4, TRPS1, TRPV4, TSKS, TSNARE1, TSPAN17, TSPAN4, TTC39A, TTLL6, TUBG2, TUNAR, TUSC1, UBAC1, UBE2I, UBE2Q1, UBXN11, UNC13A, UNC5D, UNC93B1, UNCX, UPP2, UQCRFS1, USP1, USP44, VASH2, VASN, VAV1, VGF, VIPR1, VN1R2, VRTN, VSNL1, VSTM1, VSX2, VWA1, WDR41, WDR7, WDR72, WEE2, WFDC5, WFS1, WIPF3, WNK4, WNT4, WNT5B, WSCD2, WWC2, WWP1, XKR4, XKR6, XKR7, XYLT1, YBX2, YJU2B, ZACN, ZBTB43, ZC3H18, ZFP41, ZFP64, ZFR, ZFYVE28, ZG16B, ZIC2, ZIC3, ZIC5, ZKSCAN1, ZNF133, ZNF141, ZNF143, ZNF185, ZNF257, ZNF296, ZNF3, ZNF335, ZNF385C, ZNF43, ZNF44, ZNF442, ZNF471, ZNF479, ZNF486, ZNF488, ZNF491, ZNF626, ZNF675, ZNF679, ZNF682, ZNF69, ZNF703, ZNF716, ZNF718, ZNF735, ZNF736, ZNF737, ZNF763, ZNF777, ZNF862, ZNF99, ZSCAN10, ZSCAN20
